Paper: PMC10565965
Source: Rummagene, which extracts columns of genes from supplementary tables. Genes are given as human symbols even where the study used another organism, and not in the table's order.

Column: 12865_2023_572_MOESM1_ESM.xlsx-Sheet2-Table_S1_The_list_of_LRGs
Caption: metabolism of lipids, lipid raft, KEGG glycerophospholipid metabolism, and hallmark fatty acid metabolism (Table S**1**)  Additional file 1: Table S1. The list of LRGs
Genes (157): AADAT, ACAA1, ACAA2, ACADL, ACADM, ACADS, ACADVL, ACAT2, ACO2, ACOT2, ACOT8, ACOX1, ACSL1, ACSL4, ACSL5, ACSM3, ACSS1, ADH1C, ADH7, ADIPOR2, ADSL, ALAD, ALDH1A1, ALDH3A1, ALDH3A2, ALDH9A1, ALDOA, AOC3, APEX1, AQP7, AUH, BCKDHB, BLVRA, BMPR1B, BPHL, CA2, CA4, CA6, CBR1, CBR3, CD1D, CD36, CEL, CIDEA, CPOX, CPT1A, CPT2, CRAT, CRYZ, CYP1A1, CYP4A11, CYP4A22, D2HGDH, DECR1, DHCR24, DLD, DLST, ECH1, ECHS1, ECI1, ECI2, EHHADH, ELOVL5, ENO2, ENO3, EPHX1, ERP29, ETFDH, FABP1, FABP2, FASN, FH, FMO1, G0S2, GABARAPL1, GAD2, GAPDHS, GCDH, GLUL, GPD1, GPD2, GRHPR, GSTZ1, H2AZ1, HADH, HADHB, HAO2, HCCS, HIBCH, HMGCL, HMGCS1, HMGCS2, HPGD, HSD17B10, HSD17B11, HSD17B4, HSD17B7, HSDL2, HSP90AA1, HSPH1, IDH1, IDH3B, IDH3G, IDI1, IL4I1, INMT, KMT5A, LDHA, LGALS1, LTC4S, MAOA, MCEE, MDH1, MDH2, ME1, METAP1, MGLL, MIF, MIX23, MLYCD, NBN, NCAPH2, NSDHL, NTHL1, ODC1, OSTC, PCBD1, PDHA1, PDHB, PPARA, PRDX6, PSME1, PTPRG, PTS, RAP1GDS1, RDH11, RDH16, REEP6, RETSAT, S100A10, SDHA, SDHC, SDHD, SERINC1, SLC22A5, SMS, SUCLA2, SUCLG1, SUCLG2, TDO2, TP53INP2, UBE2L6, UGDH, UROD, UROS, VNN1, YWHAH

Column: 12865_2023_572_MOESM1_ESM.xlsx-Sheet2-Unnamed_1
Caption: metabolism of lipids, lipid raft, KEGG glycerophospholipid metabolism, and hallmark fatty acid metabolism (Table S**1**)  Additional file 1: Table S1. The list of LRGs
Genes (77): ACHE, ADPRM, AGPAT1, AGPAT2, AGPAT3, AGPAT4, CDIPT, CDS1, CDS2, CHAT, CHKA, CHKB, CHPT1, CRLS1, DGKA, DGKB, DGKD, DGKE, DGKG, DGKH, DGKI, DGKQ, DGKZ, ETNK1, ETNK2, GNPAT, GPAM, GPAT2, GPAT3, GPAT4, GPD1, GPD1L, GPD2, JMJD7-PLA2G4B, LCAT, LCLAT1, LPCAT1, LPCAT2, LPCAT3, LPCAT4, LPGAT1, LYPLA1, LYPLA2, MBOAT1, MBOAT2, MBOAT7, PCYT1A, PCYT1B, PCYT2, PEMT, PGS1, PHOSPHO1, PISD, PLA2G10, PLA2G12A, PLA2G12B, PLA2G15, PLA2G1B, PLA2G2A, PLA2G2C, PLA2G2D, PLA2G2E, PLA2G2F, PLA2G3, PLA2G4A, PLA2G4B, PLA2G4E, PLA2G5, PLA2G6, PLD1, PLD2, PLPP1, PLPP2, PLPP3, PTDSS1, PTDSS2, TAFAZZIN

Column: 12865_2023_572_MOESM1_ESM.xlsx-Sheet2-Unnamed_2
Caption: metabolism of lipids, lipid raft, KEGG glycerophospholipid metabolism, and hallmark fatty acid metabolism (Table S**1**)  Additional file 1: Table S1. The list of LRGs
Genes (29): ABCA1, BTK, CARD11, CAV1, CAV2, CD24, CD48, CD55, CD79A, CLN3, FLOT1, GHSR, ITLN1, LAT, LAT2, LAX1, LCK, LYN, MAL, MALL, PAG1, PI4K2A, PIKFYVE, PPT1, PRNP, SHH, SORBS1, STOM, STX12

Column: 12865_2023_572_MOESM1_ESM.xlsx-Sheet2-Unnamed_3
Caption: metabolism of lipids, lipid raft, KEGG glycerophospholipid metabolism, and hallmark fatty acid metabolism (Table S**1**)  Additional file 1: Table S1. The list of LRGs
Genes (742): AACS, ABCA1, ABCB11, ABCB4, ABCC1, ABCC3, ABCD1, ABHD3, ABHD4, ABHD5, ACAA1, ACAA2, ACACA, ACACB, ACAD10, ACAD11, ACADL, ACADM, ACADS, ACADVL, ACAT1, ACAT2, ACBD4, ACBD5, ACBD6, ACBD7, ACER1, ACER2, ACER3, ACHE, ACLY, ACOT1, ACOT11, ACOT12, ACOT13, ACOT2, ACOT4, ACOT6, ACOT7, ACOT8, ACOT9, ACOX1, ACOX2, ACOX3, ACOXL, ACP6, ACSBG1, ACSBG2, ACSF2, ACSF3, ACSL1, ACSL3, ACSL4, ACSL5, ACSL6, ACSM3, ACSM6, ACSS3, AGK, AGMO, AGPAT1, AGPAT2, AGPAT3, AGPAT4, AGPAT5, AGPS, AGT, AHR, AHRR, AKR1B1, AKR1B15, AKR1C1, AKR1C2, AKR1C3, AKR1C4, AKR1D1, ALAS1, ALB, ALDH3A2, ALDH3B1, ALDH3B2, ALOX12, ALOX12B, ALOX15, ALOX15B, ALOX5, ALOX5AP, ALOXE3, ALPI, AMACR, ANGPTL4, ANKRD1, APOA1, APOA2, APOA5, ARF1, ARF3, ARNT, ARNT2, ARSA, ARSB, ARSD, ARSF, ARSG, ARSH, ARSI, ARSJ, ARSK, ARSL, ARV1, ASAH1, ASAH2, AWAT1, AWAT2, B3GALNT1, B4GALNT1, BAAT, BCHE, BDH1, BDH2, BMAL1, BMX, CARM1, CAV1, CBR1, CBR4, CCNC, CD36, CDIPT, CDK19, CDK8, CDS1, CDS2, CEPT1, CERK, CERS1, CERS2, CERS3, CERS4, CERS5, CERS6, CERT1, CGA, CH25H, CHAT, CHD9, CHKA, CHKB, CHPT1, CIDEA, CIDEC, CLOCK, CPNE1, CPNE3, CPNE6, CPNE7, CPT1A, CPT1B, CPT2, CPTP, CRAT, CREBBP, CRLS1, CROT, CSNK1G2, CSNK2A1, CSNK2A2, CSNK2B, CTSA, CUBN, CYP11A1, CYP11B1, CYP11B2, CYP17A1, CYP19A1, CYP1A1, CYP1A2, CYP1B1, CYP21A2, CYP24A1, CYP27A1, CYP27B1, CYP2C19, CYP2C8, CYP2C9, CYP2D6, CYP2E1, CYP2J2, CYP2R1, CYP2U1, CYP39A1, CYP3A4, CYP46A1, CYP4A11, CYP4A22, CYP4B1, CYP4F11, CYP4F2, CYP4F22, CYP4F3, CYP4F8, CYP51A1, CYP7A1, CYP7B1, CYP8B1, DBI, DDHD1, DDHD2, DECR1, DECR2, DEGS1, DEGS2, DGAT1, DGAT2, DGAT2L6, DHCR24, DHCR7, DHRS7B, DPEP1, DPEP2, DPEP3, EBP, ECHS1, ECI1, ECI2, EHHADH, ELOVL1, ELOVL2, ELOVL3, ELOVL4, ELOVL5, ELOVL6, ELOVL7, ENPP6, ENPP7, EP300, EPHX2, ESRRA, ESYT1, ESYT2, ESYT3, ETNK1, ETNK2, ETNPPL, FA2H, FAAH, FAAH2, FABP1, FABP12, FABP2, FABP3, FABP4, FABP5, FABP6, FABP7, FABP9, FADS1, FADS2, FAM120B, FAR1, FAR2, FASN, FDFT1, FDPS, FDX1, FDX2, FDXR, FHL2, FIG4, FITM1, FITM2, G0S2, GALC, GBA1, GBA2, GC, GDE1, GDPD1, GDPD3, GDPD5, GGPS1, GGT1, GGT5, GK, GK2, GK3, GLA, GLB1, GLB1L, GLIPR1, GLTP, GM2A, GNPAT, GPAM, GPAT2, GPAT3, GPAT4, GPCPD1, GPD1, GPD1L, GPD2, GPS2, GPX1, GPX2, GPX4, GRHL1, GSTM4, HACD1, HACD2, HACD3, HACD4, HACL1, HADH, HADHA, HADHB, HAO2, HDAC3, HELZ2, HEXA, HEXB, HILPDA, HMGCL, HMGCLL1, HMGCR, HMGCS1, HMGCS2, HPGD, HPGDS, HSD11B1, HSD11B2, HSD17B1, HSD17B11, HSD17B12, HSD17B13, HSD17B14, HSD17B2, HSD17B3, HSD17B4, HSD17B7, HSD17B8, HSD3B1, HSD3B2, HSD3B7, HTD2, IDI1, IDI2, INPP4A, INPP4B, INPP5D, INPP5E, INPP5F, INPP5J, INPP5K, INPPL1, INSIG1, INSIG2, KDSR, KPNB1, LBR, LCLAT1, LGMN, LHB, LIPE, LIPH, LIPI, LPCAT1, LPCAT2, LPCAT3, LPCAT4, LPGAT1, LPIN1, LPIN2, LPIN3, LRP2, LSS, LTA4H, LTC4S, MAPKAPK2, MBOAT1, MBOAT2, MBOAT7, MBTPS1, MBTPS2, MCAT, MCEE, ME1, MECR, MED1, MED10, MED11, MED12, MED13, MED13L, MED14, MED15, MED16, MED17, MED18, MED19, MED20, MED21, MED22, MED23, MED24, MED25, MED26, MED27, MED28, MED29, MED30, MED31, MED4, MED6, MED7, MED8, MED9, MFSD2A, MGLL, MID1IP1, MIGA1, MIGA2, MLYCD, MMAA, MMUT, MOGAT1, MOGAT2, MOGAT3, MORC2, MSMO1, MTF1, MTM1, MTMR1, MTMR10, MTMR12, MTMR14, MTMR2, MTMR3, MTMR4, MTMR6, MTMR7, MTMR8, MTMR9, MVD, MVK, NCOA1, NCOA2, NCOA3, NCOA6, NCOR1, NCOR2, NDUFAB1, NEU1, NEU2, NEU3, NEU4, NFYA, NFYB, NFYC, NPAS2, NR1D1, NR1H2, NR1H3, NR1H4, NRF1, NSDHL, NUDT19, NUDT7, OCRL, OLAH, ORMDL1, ORMDL2, ORMDL3, OSBP, OSBPL10, OSBPL1A, OSBPL2, OSBPL3, OSBPL5, OSBPL6, OSBPL7, OSBPL8, OSBPL9, OXCT1, OXCT2, PCCA, PCCB, PCTP, PCYT1A, PCYT1B, PCYT2, PECR, PEMT, PEX11A, PGS1, PHOSPHO1, PHYH, PI4K2A, PI4K2B, PI4KA, PI4KB, PIAS4, PIK3C2A, PIK3C2B, PIK3C2G, PIK3C3, PIK3CA, PIK3CB, PIK3CD, PIK3CG, PIK3R1, PIK3R2, PIK3R3, PIK3R4, PIK3R5, PIK3R6, PIKFYVE, PIP4K2A, PIP4K2B, PIP4K2C, PIP4P1, PIP5K1A, PIP5K1B, PIP5K1C, PISD, PITPNB, PITPNM1, PITPNM2, PITPNM3, PLA1A, PLA2G10, PLA2G12A, PLA2G15, PLA2G1B, PLA2G2A, PLA2G2D, PLA2G2E, PLA2G2F, PLA2G3, PLA2G4A, PLA2G4B, PLA2G4C, PLA2G4D, PLA2G4E, PLA2G4F, PLA2G5, PLA2G6, PLA2R1, PLAAT1, PLAAT2, PLAAT3, PLAAT4, PLAAT5, PLB1, PLBD1, PLD1, PLD2, PLD3, PLD4, PLD6, PLEKHA1, PLEKHA2, PLEKHA3, PLEKHA4, PLEKHA5, PLEKHA6, PLEKHA8, PLIN1, PLIN2, PLIN3, PLPP1, PLPP2, PLPP3, PLPP6, PMVK, PNPLA2, PNPLA3, PNPLA4, PNPLA5, PNPLA6, PNPLA7, PNPLA8, POMC, PON1, PON2, PON3, PPARA, PPARD, PPARG, PPARGC1A, PPARGC1B, PPM1L, PPP1CA, PPP1CB, PPP1CC, PPT1, PPT2, PRKAA2, PRKAB2, PRKACA, PRKACB, PRKACG, PRKAG2, PRKD1, PRKD2, PRKD3, PRXL2B, PSAP, PTDSS1, PTDSS2, PTEN, PTGDS, PTGES, PTGES2, PTGES3, PTGIS, PTGR1, PTGR2, PTGS1, PTGS2, PTPMT1, PTPN13, RAB14, RAB4A, RAB5A, RAN, RGL1, RORA, RUFY1, RXRA, RXRB, SACM1L, SAMD8, SAR1B, SBF1, SBF2, SC5D, SCAP, SCD, SCD5, SCP2, SEC23A, SEC24A, SEC24B, SEC24C, SEC24D, SELENOI, SERPINA6, SGMS1, SGMS2, SGPL1, SGPP1, SGPP2, SIN3A, SIN3B, SLC10A1, SLC10A2, SLC22A5, SLC25A1, SLC25A17, SLC25A20, SLC27A1, SLC27A2, SLC27A3, SLC27A5, SLC44A1, SLC44A2, SLC44A3, SLC44A4, SLC44A5, SLC51A, SLC51B, SLCO1A2, SLCO1B1, SLCO1B3, SMARCD3, SMPD1, SMPD2, SMPD3, SMPD4, SP1, SPHK1, SPHK2, SPNS2, SPTLC1, SPTLC2, SPTLC3, SPTSSA, SPTSSB, SQLE, SRD5A1, SRD5A2, SRD5A3, SREBF1, SREBF2, STAR, STARD10, STARD3, STARD3NL, STARD4, STARD5, STARD6, STARD7, STS, SULT2A1, SUMF1, SUMF2, SUMO2, SYNJ1, SYNJ2, TAFAZZIN, TBL1X, TBL1XR1, TBXAS1, TECR, TECRL, TGS1, THEM4, THEM5, THRAP3, THRSP, TIAM2, TIPE1, TIPE2, TIPE3, TM7SF2, TMEM86B, TNFAIP8, TNFRSF21, TPTE, TPTE2, TRIB3, TSPO, TSPOAP1, TXNRD1, UBE2I, UGCG, UGT1A9, UGT8, VAC14, VAPA, VAPB, VDR

Column: 12865_2023_572_MOESM1_ESM.xlsx-Sheet2-Unnamed_4
Caption: metabolism of lipids, lipid raft, KEGG glycerophospholipid metabolism, and hallmark fatty acid metabolism (Table S**1**)  Additional file 1: Table S1. The list of LRGs
Genes (211): ABHD3, ABHD4, ACHE, ACP6, AGK, AGPAT1, AGPAT2, AGPAT3, AGPAT4, AGPAT5, ALPI, ARF1, ARF3, AWAT2, BCHE, BMX, CDIPT, CDS1, CDS2, CEPT1, CHAT, CHKA, CHKB, CHPT1, CPNE1, CPNE3, CPNE6, CPNE7, CRLS1, CSNK2A1, CSNK2A2, CSNK2B, DDHD1, DDHD2, DGAT1, DGAT2, DGAT2L6, ENPP6, ETNK1, ETNK2, ETNPPL, FIG4, GDE1, GDPD1, GDPD3, GDPD5, GNPAT, GPAM, GPAT2, GPAT3, GPAT4, GPCPD1, GPD1, GPD1L, GPD2, HADHA, HADHB, INPP4A, INPP4B, INPP5D, INPP5E, INPP5F, INPP5J, INPP5K, INPPL1, LCLAT1, LIPH, LIPI, LPCAT1, LPCAT2, LPCAT3, LPCAT4, LPGAT1, LPIN1, LPIN2, LPIN3, MBOAT1, MBOAT2, MBOAT7, MFSD2A, MGLL, MIGA1, MIGA2, MTM1, MTMR1, MTMR10, MTMR12, MTMR14, MTMR2, MTMR3, MTMR4, MTMR6, MTMR7, MTMR8, MTMR9, OCRL, OSBPL10, OSBPL5, OSBPL8, PCTP, PCYT1A, PCYT1B, PCYT2, PEMT, PGS1, PHOSPHO1, PI4K2A, PI4K2B, PI4KA, PI4KB, PIK3C2A, PIK3C2B, PIK3C2G, PIK3C3, PIK3CA, PIK3CB, PIK3CD, PIK3CG, PIK3R1, PIK3R2, PIK3R3, PIK3R4, PIK3R5, PIK3R6, PIKFYVE, PIP4K2A, PIP4K2B, PIP4K2C, PIP4P1, PIP5K1A, PIP5K1B, PIP5K1C, PISD, PITPNB, PITPNM1, PITPNM2, PITPNM3, PLA1A, PLA2G10, PLA2G12A, PLA2G15, PLA2G1B, PLA2G2A, PLA2G2D, PLA2G2E, PLA2G2F, PLA2G3, PLA2G4A, PLA2G4B, PLA2G4C, PLA2G4D, PLA2G4E, PLA2G4F, PLA2G5, PLA2G6, PLA2R1, PLAAT1, PLAAT2, PLAAT3, PLAAT4, PLAAT5, PLB1, PLBD1, PLD1, PLD2, PLD3, PLD4, PLD6, PLEKHA1, PLEKHA2, PLEKHA3, PLEKHA4, PLEKHA5, PLEKHA6, PLEKHA8, PNPLA2, PNPLA3, PNPLA6, PNPLA7, PNPLA8, PTDSS1, PTDSS2, PTEN, PTPMT1, PTPN13, RAB14, RAB4A, RAB5A, RUFY1, SACM1L, SBF1, SBF2, SELENOI, SLC44A1, SLC44A2, SLC44A3, SLC44A4, SLC44A5, STARD10, STARD7, SYNJ1, SYNJ2, TAFAZZIN, TIPE1, TIPE2, TIPE3, TMEM86B, TNFAIP8, TPTE, TPTE2, VAC14
